Paper: PMC10806268 (part 89 of 167)
Source: Rummagene, which extracts columns of genes from supplementary tables. Genes are given as human symbols even where the study used another organism, and not in the table's order.

Column: mmc5.xlsx-h_all_v2022_1_Hs_symbols-Unnamed_275
Genes (703): ABCB1, ABCB10, ABCB7, ABCC3, ABCG4, ABL1, ABL2, ABRAXAS1, ACADS, ACD, ACE, ACSBG1, ACTB, ACTL6B, ADAM2, ADCK1, ADGRG3, ADGRL1, ADNP, ADRA2C, ADTRP, AGER, AGO3, AGT, AGTR1, AGTR2, AHNAK, AKAP5, AKT2, ALDH1A1, AMH, AMIGO1, ANAPC10, ANKRD13D, ANLN, ANXA2, AOAH, AP2A1, APBB1, APLP1, APOBEC3C, APOBEC3H, ARF3, ARL1, ARL6, ASAH2B, ASCL1, ASIC1, ASPG, ASPM, ATOX1, ATP11A, ATP1B2, ATP2A1, ATP8A2, AUH, AURKA, B2M, B4GALT1, B4GALT6, BAIAP2L1, BBS12, BCAR3, BCL2L11, BCL2L2, BCL7B, BECN1, BHLHE40, BIRC6, BMP2, BMP6, BMPR2, BNC1, BRD7, BRSK2, BTNL9, BUB1, C2, C2CD2L, C5, C5AR1, CACNG6, CADM1, CADPS, CALM1, CANX, CASP2, CASP3, CASP9, CAV2, CC2D2B, CCAR1, CCDC40, CCDC88A, CCL13, CCL17, CCL25, CCL5, CCNQ, CCR2, CCRL2, CD177, CD200, CD81, CD93, CDC23, CDHR1, CDK14, CDK5RAP2, CENATAC, CFAP44, CHD5, CHMP1A, CHMP5, CLDN19, CLEC2B, CLEC4G, CLEC9A, CLIC5, CNOT1, COLEC11, COX4I2, CRACR2A, CROCC, CSDE1, CSTA, CTDP1, CTH, CTLA4, CUL3, CUL4B, CWF19L1, CXCL17, CXCL3, CYBB, CYLD, DAPK2, DBT, DCP2, DCSTAMP, DCTN1, DCTN5, DDAH1, DDIT3, DDIT4, DDX20, DDX39B, DDX4, DEFA1, DEFA6, DEFB1, DEFB103B, DEPDC1B, DERA, DHX36, DHX37, DIRAS1, DKK1, DLX5, DNAJC6, DNMT1, DNMT3B, DOCK2, DOT1L, DRD1, DRD3, DTD1, DUSP1, DUSP26, DUSP9, DVL1, DYNC1H1, DYNC1I2, DYSF, E2F1, E2F5, ECI1, ECPAS, ECSCR, EEF2K, EFNA4, EGR2, EIF2B5, EIF3E, EIF5A, ELAVL4, ELL2, ELOVL7, EMC10, EMC3, EMP2, EPDR1, EPHA1, EPHA10, EPHA3, EPHA5, EPHB4, EPHX1, EPS15, ESR1, ETV2, EXOSC5, F2R, F8, FANCD2, FBXL5, FCHSD2, FDX1, FERD3L, FGFR4, FKBP8, FLI1, FLNA, FNTA, FOXN1, FOXO1, FOXO4, FPR2, FTHL17, FUCA2, FXR1, FXR2, FZD5, GAL3ST2, GAMT, GAPDH, GAS6, GATA1, GBA1, GBA2, GBP1, GCLC, GLB1, GLDC, GLI3, GLP1R, GLRB, GNAS, GNB2, GOLGA2, GON4L, GPM6A, GPR15LG, GPR39, GPR68, GPRASP3, GPS2, GPX2, GRB2, GRIK2, GRIN2B, GRIPAP1, GSAP, GTF2E2, GTF2F2, GUCA1A, H1-4, H2AC19, H2BC17, H2BC4, H4C14, HABP2, HAO1, HAP1, HEATR1, HELZ2, HEPHL1, HES1, HES2, HFE, HIP1R, HK1, HLA-DQB1, HLX, HMMR, HMSD, HPGD, HRAS, HRG, HSP90AA1, HSP90AB1, HSPBP1, HSPD1, HTR1D, HTR2A, HTRA3, IBSP, ID1, IDO1, IFT20, IFT54, IGSF21, IL10, IL12B, IL17A, IL17F, IL9, INCA1, ING4, INSR, INTS9, IPO4, IPO9, IRS1, IRS2, ITGB1, ITPR2, IYD, JAK2, JPT1, KAT2A, KAT6A, KBTBD6, KCNA3, KCNAB2, KCNH2, KCNH4, KCNJ14, KCNK2, KCNT2, KCNV1, KCTD21, KDM2B, KIF13B, KIF9, KIT, KLF4, KLHL20, KLHL31, KLHL9, KLK13, KMT2E, L1CAM, LATS1, LCE1D, LEF1, LEPR, LGALS12, LHB, LITAF, LMTK2, LRP1, LRP2, LRRK1, LRRTM3, LTF, LY6H, LY9, LYZL6, MAFF, MAK, MALL, MAN1C1, MAP1LC3A, MAP3K5, MAPK1, MAPK8IP2, MAPKAPK3, MDM2, MEF2C, MEGF10, MEGF9, MEIOSIN, MIA3, MITF, MLST8, MMP1, MRNIP, MRPL48, MRPL53, MRPS28, MT1G, MTA2, MTMR2, MTNR1B, MYL7, MYMK, MYO10, MYO1G, MYO5B, MYT1L, NAA60, NCAPH2, NCBP2, NCDN, NCR3, NDRG4, NDUFA3, NDUFA8, NDUFS3, NFIA, NFIB, NFKBIZ, NFRKB, NINJ1, NKG7, NLRP5, NME2, NMT1, NMUR2, NOD1, NONO, NOS2, NOTO, NPS, NPTX1, NR2F2, NRG1, NRP2, NRXN1, NSUN5, NT5C, NUP43, OAS2, ODF2L, OLIG3, OPHN1, OPLAH, OPRM1, OR10H5, OR10Z1, OR14A2, OR2M4, OR4D11, OR52N4, OR5AS1, OR5M10, OR6B2, OR6C1, OR6N1, OTC, OXCT1, OXGR1, OXTR, P2RX7, PAFAH1B2, PAK3, PARD6G, PBX3, PDCD4, PDGFB, PDIA3, PDPK1, PDZD11, PELO, PENK, PFN1, PGBD5, PGR, PHACTR1, PHF8, PHLDA2, PIEZO2, PIK3CA, PIK3CD, PIM1, PIP5K1A, PITHD1, PLA2G1B, PLAAT1, PLAAT4, PLAC8, PLCB1, PLCE1, PLEC, PLN, PLXNB2, PLXND1, PNP, PODXL, POMGNT2, PPARA, PPM1B, PPM1F, PPP1R12B, PPP1R14B, PPP2R5C, PPP3CA, PPT1, PRELP, PRKACA, PRKAG2, PRKCE, PRKD2, PRKG1, PRKN, PRNP, PROX1, PRSS57, PSAP, PSMB6, PSMC5, PSMD3, PSPC1, PTEN, PTK2, PTPN6, PTPRD, PTPRJ, PTPRS, PXDN, RAB29, RAB3GAP2, RAB5C, RAB7A, RABGAP1L, RAF1, RANBP2, RANBP6, RAPGEF5, RARB, RASD2, RBM27, RC3H2, RDX, REC8, RELA, REST, RGCC, RGS4, RHBDD3, RHBDF2, RHOA, RHOC, RINT1, RIPK1, RND2, RNF168, RNF4, ROCK1, ROS1, RPAIN, RPH3A, RPL6, RPS29, RPS6KC1, RPUSD3, RYR2, S100A1, S100A5, S1PR1, SARM1, SART1, SASH3, SCGB2A2, SCNN1D, SCRIB, SDC4, SEC14L4, SEH1L, SELE, SELENOS, SEMA5A, SERPINB9, SET, SFN, SFPQ, SH3BP1, SHC2, SHISA9, SHOX2, SIRT6, SLAMF1, SLC10A7, SLC12A4, SLC12A6, SLC16A5, SLC17A1, SLC25A12, SLC35F1, SLC35G1, SLC39A14, SLC4A4, SLC4A8, SLC5A12, SLC6A8, SLC7A5, SLC9C2, SLCO3A1, SLF1, SLIT2, SLITRK5, SLX4, SMAD2, SMARCD2, SMARCE1, SMG6, SMO, SNAP23, SNU13, SNX4, SORD, SOS2, SOX9, SPACA1, SPDL1, SPG7, SPINK1, SPSB1, SPTBN4, SRC, SRD5A1, SRGN, SRP14, SRPRA, ST6GALNAC6, ST8SIA6, STAT5B, STAT6, STK11, STK35, STOML2, STOX1, STX5, STXBP6, SULT1A4, SUN1, SYCP1, SYNE4, TAF7L, TAMALIN, TAPBP, TAS2R39, TBC1D23, TBX2, TBXAS1, TCEA1, TDO2, TENM3, TENT2, TESMIN, TFRC, TGFBR3, THADA, THBS1, THY1, TLR3, TLR9, TMEM38A, TMOD1, TNF, TNFRSF14, TNNI3K, TPPP3, TPT1, TRAF1, TRAF6, TRARG1, TRIM37, TRIM5, TRIM52, TRIM56, TRPV1, TRPV5, TRUB1, TTC39B, TTI2, TUBGCP3, TXLNG, UBE2L3, UBE2L5, UBE2O, UGT1A1, UIMC1, UPF3B, USP17L19, USP28, USP33, USP47, USP50, VAMP7, VAMP8, VAPA, VCPIP1, VMA22, VPS25, VPS8, WASHC2C, WDPCP, WDR41, WDR72, WFDC1, WNT11, WNT5A, XIRP1, XRCC3, XYLT2, YARS2, YWHAB, YY1, ZBTB38, ZC3H7B, ZDHHC2, ZFP36L2, ZHX2, ZNF217, ZNF318, ZNF324, ZNF362, ZNF516, ZNF568, ZNF750, ZSCAN25

Column: mmc5.xlsx-h_all_v2022_1_Hs_symbols-Unnamed_276
Genes (700): AAAS, ABAT, ABCA12, ABCB1, ABCB4, ABCC3, ABCG5, ACHE, ACSM5, ACTN3, ADAM10, ADCY10, ADIPOR1, ADNP, ADRA2A, AGBL4, AGER, AGO4, AGTR2, AHNAK, AHR, AIF1, ALDH1A1, ALDH4A1, ALOX5, ALX3, AMACR, AMHR2, AMIGO2, ANAPC11, ANAPC2, ANK3, ANKRD13D, AOAH, AP1G1, AP2A2, AP3D1, APC, APLNR, APOA1, APOA4, APOBEC1, AR, ARF4, ARFGAP1, ARHGAP44, ARHGAP45, ARHGEF1, ARID1A, ASAP1, ASCL1, ASH1L, ATF7IP2, ATN1, ATP13A4, ATP13A5, ATP2A2, ATP6V1A, ATP6V1G1, ATP7B, ATR, AUTS2, AVPR1A, B4GALT5, BAK1, BCAS3, BCL2L1, BCL6, BCL9, BCR, BDKRB1, BET1L, BLOC1S4, BMP4, BMP5, BRAF, BRSK1, BST1, BTC, BUB1, BUB1B, C3, C5AR1, CABP4, CACNA1I, CALR, CAMK2B, CAMK2N1, CAMKV, CAPZA3, CASC3, CASP1, CASP3, CAV1, CBLIF, CCDC39, CCL14, CCL18, CCL19, CCN3, CCNK, CCNY, CD209, CD6, CDC50A, CDK20, CEP290, CHMP1A, CHRDL1, CHRNA6, CLCC1, CLEC7A, CLIC4, CLIP3, CLN8, CNOT12, CNOT9, COA3, COA5, COBL, COPG2, CORO1C, COXFA4, CRCP, CS, CSTB, CTNNA1, CTNNB1, CUL4A, CUX2, CX3CR1, CXCL17, CYBB, CYP11A1, CYP2W1, CYP4F12, CYP51A1, DAGLA, DBNL, DCAF5, DCLK2, DDIT3, DDT, DDX3X, DDX54, DDX55, DEFA3, DGCR2, DHPS, DHRS7B, DHX9, DMAP1, DMXL2, DNAH9, DNAJA3, DNAJC27, DNMT3B, DRC4, DRD2, DSTYK, DUSP3, DVL1, DYNC1I1, DYNC1LI2, DYNLRB1, DYNLT2B, E2F2, ECE1, ECI1, EDEM3, EDN1, EFCAB7, EFHD2, EFNA5, EGFR, EIF2B1, EIF2S2, EIF3H, ELF3, ELMO3, EMC10, ENG, EPHA4, EPHA6, EPHA7, EPHB6, EPN2, ERAS, ERBB2, ERMN, ESRRA, EXOC4, EXOSC2, EXT1, F2RL3, FAM110C, FAM89B, FBXO22, FBXW7, FCHSD2, FER, FEZF1, FGA, FGF19, FGR, FLNA, FLRT3, FMNL3, FMR1, FOXJ3, FOXO4, FRMD4A, FUS, FUT1, FXYD1, FYN, GALNTL5, GAMT, GARIN3, GATA2, GBP2, GCG, GCLC, GCLM, GGA3, GGTLC3, GH1, GIGYF2, GINS4, GIT1, GLI2, GLP1R, GNA11, GNAI3, GNAT3, GP1BA, GPAA1, GPER1, GPR174, GPT, GPX3, GRHL3, GRIK3, GRIN2C, GRM2, GRM5, GSDMC, GTF2H1, GTF2H2, GTPBP4, GUCY2F, H1-5, H2BC17, H3C6, H4C12, H4C3, HABP4, HAS2, HAUS5, HAVCR2, HBEGF, HELB, HES5, HIF1A, HK1, HK2, HLA-A, HLA-DQB2, HLA-E, HMGB1, HMGCR, HMSD, HNRNPK, HRG, HSCB, HSD3B1, HSP90B1, HSPA13, HSPA2, HSPH1, HTR1B, HTR1E, HYAL2, IDE, IFITM5, IFNA7, IFNL1, IFT57, IFT70A, IL12A, IL12RB1, IL17RA, IL18, IL18R1, IL23A, IL36RN, IL4I1, ING5, INO80E, INS, IQGAP2, IRAK4, IREB2, IRF8, ITGA8, ITGB1, ITPKA, JAG1, JAK3, JCHAIN, JPH1, KALRN, KAT2A, KCNA1, KCNA4, KCNH3, KCNJ1, KCNJ15, KDM6B, KDR, KIF20B, KIFAP3, KLF4, KLHL15, KLHL3, KREMEN1, KRT9, LAD1, LAMA2, LAMP3, LAMTOR3, LATS2, LBR, LCA5, LCE1E, LGMN, LHCGR, LMOD1, LNPEP, LPAR1, LPXN, LRIT3, LRP2, LRP4, LRRC32, LRRC4B, LSM1, LTBR, LY75, LY9, MAPK14, MARF1, MBD3, MCIDAS, MCM3, MCU, MDM4, MED13L, MESP1, MET, MICU2, MIIP, MIOS, MIP, MMP28, MMS22L, MPV17L2, MRE11, MRPS23, MSN, MT1H, MT3, MTUS1, MYO6, MYOC, MYOM1, MYOM2, MYOZ1, MYOZ2, NAA25, NCF1, NCF2, NCSTN, NDN, NDUFA9, NDUFV1, NECAB1, NEO1, NFATC3, NFKBID, NHEJ1, NHERF4, NIM1K, NIPBL, NKX2-1, NKX6-2, NLGN1, NME3, NOD2, NODAL, NONO, NOP2, NOS3, NPW, NR1H4, NRP1, NSUN3, NTRK1, NUDT15, NUGGC, NUMA1, NUP133, NUP85, OAS1, OAS3, OASL, OGT, OPRPN, OR11H6, OR2L2, OR51D1, OR52K1, OR56B2, OR5AC2, OR5M1, OR6B2, OR6C75, OR8K5, OXT, P2RX1, P2RX7, P2RY1, PABPC1, PAK1, PAK5, PANK2, PARD6B, PASK, PAX2, PCBD1, PCDH12, PCLO, PDIA3, PFN2, PGF, PHF20, PICALM, PIK3CA, PKHD1, PKLR, PLA2G10, PLA2G2A, PLCB1, PLEKHM1, PLK1, PLK3, PLPPR4, PLPPR5, PMAIP1, PMEPA1, PNLDC1, PNP, POFUT1, POLR1D, POLR2J2, POM121, PON2, POU2AF1, PPARA, PPARD, PPP2R3C, PRC1, PRDM16, PRELID3B, PRKACG, PRKAR2A, PRKCH, PRKCI, PRKD1, PRKG2, PRKN, PRMT1, PRMT7, PRNP, PROX1, PSEN1, PSMB7, PSMD13, PTK2, PTK2B, PTPN2, PTPN6, PTPRK, PTPRO, PTS, RAB1A, RAB8A, RAB9B, RANBP2, RANGAP1, RARG, RASSF3, RBM41, RCOR3, RELN, RENBP, RETN, RFWD3, RHEB, RIGI, RIN2, RIN3, RIOK2, RNASE10, RNF111, RNF146, RNF20, ROCK1, RPL35, RPL5, RPL7, RPLP0, RPLP1, RPS3, RTEL1, RTN4, RUFY4, RYR3, S100A6, SARS1, SCARF1, SCNN1G, SCYL3, SDAD1, SDF2L1, SDK1, SELP, SEMA3D, SEMA6D, SERINC4, SERPINA9, SERPINB10, SERPINB5, SERPINF1, SFRP1, SFRP2, SGTB, SHH, SHISA7, SIAH1, SIAH3, SIDT2, SIRT1, SKI, SLC12A2, SLC12A5, SLC16A4, SLC19A1, SLC1A2, SLC25A33, SLC38A1, SLC44A2, SLC5A8, SLC6A9, SLC7A5, SLCO4A1, SLF1, SLIRP, SLIT2, SLITRK3, SMAD3, SMARCA5, SMARCD3, SMC6, SMG1, SNAI1, SNAI2, SNRNP25, SNRPD1, SNW1, SNX4, SOCS5, SOCS7, SP8, SPC25, SPDYE4, SPINK2, SPIRE2, SPP1, SPRR4, SPTBN4, SPTSSA, SRC, SREK1IP1, SRSF1, SS18L2, SSTR3, STAT1, STAT6, STAU1, STING1, STK11, STK39, STMN1, STON2, STOX1, STRADA, STYX, SUMO3, SUPT5H, SUSD4, SYK, SYN3, TAB2, TAF15, TAFA1, TAFA5, TAOK3, TAS2R40, TBC1D14, TBC1D5, TBCC, TBL1XR1, TBX20, TBX3, TBXT, TCN1, TESPA1, TGFB1, TH, TIFA, TIPIN, TLR4, TMEM109, TMEM59, TMSB4X, TMTC4, TNF, TNFRSF11A, TNIK, TNN, TNRC18, TOGARAM1, TOMM40L, TOR1A, TOR1AIP1, TPX2, TRAF2, TRAPPC4, TREM2, TRIM69, TRPM8, TRPV4, TRPV6, TSPAN33, TSPO, TSPO2, TST, TUB, TUBA8, TUBB4B, TUT4, TXK, UBASH3B, UBE2U, UCN, UFM1, UGT1A3, UGT2B4, UGT3A2, UNC80, USP17L22, USP42, USP7, VAT1, VCAN, VNN1, VPS4B, VSTM5, WASHC5, WDR12, WDR62, WNT2B, WNT4, WT1, WWP1, XCL1, XYLT1, YWHAE, YWHAQ, ZBTB7B, ZCCHC3, ZDHHC2, ZMIZ1, ZNF207, ZNF224, ZNF366, ZNF92, ZNFX1, ZSWIM8

Column: mmc5.xlsx-h_all_v2022_1_Hs_symbols-Unnamed_277
Genes (698): ABAT, ABCG8, ABHD3, ABHD4, ABL1, ABL2, ABR, ACKR3, ACOT9, ACTR10, ACTR8, ACVR2A, ACVR2B, ACVRL1, ADAM9, ADAMTS1, ADCK1, ADGRB1, ADIPOQ, ADRB2, AGK, AGT, AGTR1, AGTRAP, AHI1, AK9, AKR1C1, ALG10, ALKAL1, AMIGO1, AMOTL2, ANAPC13, ANG, ANGPT2, ANGPT4, ANGPTL3, ANK2, ANK3, ANKFY1, ANKRA2, ANKRD17, ANOS1, ANTKMT, ANXA1, AP3B1, AP3M1, APBB1IP, APLNR, APOA2, APOE, AQP10, ARHGAP11A, ARHGAP18, ARHGAP25, ARHGEF2, ARID4A, ARL2, ASCL2, ASTN2, ATP13A5, ATP1A1, ATP2C2, ATP5MK, ATP6V1B1, ATP8A1, AZU1, B3GAT3, BAAT, BACE1, BAG4, BCL11B, BDKRB2, BHLHE41, BIRC2, BLOC1S2, BMP7, BPNT2, BRAP, BRCA1, BRD3, BRK1, BST1, BUB1B, C17orf75, C1GALT1, C4A, CACNA1A, CACNA1H, CACNB4, CACUL1, CALD1, CALM1, CAMK1G, CAPN12, CARD9, CASP2, CASP8, CASQ1, CBS, CC2D1B, CCAR2, CCL15, CCL19, CCL21, CCL3L3, CCL5, CCNY, CD1D, CD55, CD84, CD93, CDC16, CDHR2, CDHR3, CDKL5, CDS2, CEACAM1, CFAP73, CFB, CFI, CHRNA10, CHST8, CISD2, CKAP2, CLASP2, CLEC4G, CLIP1, CLN8, CNOT3, CNOT6, CNOT8, COL27A1, COP1, CORO1B, CORO1C, CUL4A, CX3CL1, CXADR, CYLD, CYP11B1, CYP2W1, CYRIB, DAD1, DAPK1, DCK, DCPS, DCT, DDC, DDHD2, DDX1, DDX11, DDX5, DDX53, DEFA1B, DEFA4, DES, DGKQ, DICER1, DLL1, DNAJB9, DNAJC13, DNM2, DOC2A, DOCK3, DOK3, DPP6, DR1, DRC1, DRD4, DUSP1, DUSP3, DYNC1I2, DYNLL1, DYNLT1, DYRK1A, E2F1, E2F3, ECPAS, ECT2, EDN2, EFNB1, EGF, EGR3, EID3, EIF5AL1, ELK1, ENO1, EPB41L3, EPC1, EPHA2, EPHA7, EPHA8, EPHB1, ERBB3, ERGIC3, ERI2, ERN1, ESPL1, ETS1, EXOSC8, EXT2, F2RL3, FABP5, FANCA, FANCB, FANCM, FBLN1, FBXL22, FBXL8, FBXW8, FCER2, FCN3, FEM1A, FES, FEZ1, FGB, FGD6, FGF19, FIG4, FIS1, FKBP1A, FKBP4, FKBP8, FLAD1, FLNA, FLRT2, FLT3, FMR1, FOXG1, FOXK1, FURIN, FUT2, FUT4, FXYD1, FZD4, GALR1, GARS1, GAS2L3, GATA3, GCKR, GCLM, GFER, GFI1, GGTLC3, GH2, GLIS2, GLO1, GLUD1, GMIP, GNAQ, GNL3, GNL3L, GOLGA6A, GP1BB, GPD1L, GPER1, GPR88, GPSM2, GPX1, GPX4, GRIN2D, GRM4, GSK3A, GSK3B, GTF2F1, GTF2H2, GTF2H4, GTPBP4, GUCY2D, GYG2, H1-6, H2BC14, H2BC21, H3-3B, H3C12, H3C14, H4C13, HAMP, HAVCR2, HDAC3, HECW1, HECW2, HEG1, HES1, HEXA, HEY1, HHEX, HINT1, HK2, HK3, HLA-B, HLA-DRA, HMGB1, HMGB3, HMOX1, HPCA, HPSE, HSD3B2, HSF1, HSPB6, HTR1F, HTR2A, HTRA2, HYAL3, IDO1, IFIT5, IFNL1, IGF1R, IKBKG, IL12B, IL13, IL2RG, ILRUN, ING2, INSR, INTS2, IPO11, ITGA1, ITGA2, ITPKA, JMJD8, JUNB, KCNA3, KCNA6, KCNJ16, KCNJ2, KCNQ1, KCTD13, KCTD6, KHSRP, KIF24, KIFBP, KITLG, KLF4, KLHDC2, KLK5, KLK7, KRAS, KRIT1, KRT1, KRT19, L1CAM, LACRT, LAG3, LAMA2, LAMA5, LARP1, LCAT, LCE1F, LGMN, LIF, LIG1, LIMCH1, LIPC, LMNB2, LPIN1, LRP4, LRP5, LSM4, LYL1, LYN, MAK16, MAP1LC3B2, MAP3K7, MAPK1, MAPK8, MAPK8IP3, MAPT, MARCHF2, MBL2, MCM8, MDH1, MEF2A, MEIOC, MGARP, MKKS, MLH1, MRTO4, MSN, MT-ATP6, MT1M, MT3, MTAP, MTFP1, MYC, MYCBP2, MYLK3, MYO1B, MYO1G, MYO7A, MYOM1, MYOZ1, NAA15, NAB1, NANOS2, NCF4, NDNF, NDUFA10, NDUFA5, NDUFS4, NECTIN3, NEDD4L, NEUROG1, NFATC4, NGEF, NIN, NLGN1, NLGN4Y, NME4, NMNAT1, NOD2, NOS3, NOTCH2, NPB, NPPA, NQO1, NR3C2, NRG3, NSMF, NT5C2, NTN1, NTRK2, NUBP1, NUDT16L1, NUMA1, NUP214, NUP62CL, NVL, OAS2, OAS3, OBSL1, OLIG3, ONECUT2, OR13G1, OR2K2, OR2T5, OR4K17, OR52I1, OR52K1, OR52N5, OR5T2, OR6C76, OR9G1, OSBPL2, OSM, OTUD4, OXSM, OXTR, P2RX3, P2RX7, P2RY2, PAK6, PAN3, PAWR, PAX6, PAXIP1, PBK, PBLD, PBRM1, PDCL3, PDGFD, PDIK1L, PDK3, PDRG1, PF4, PGAM2, PHAF1, PHC1, PHF21A, PHPT1, PIEZO2, PIGB, PIK3CD, PIK3R4, PINX1, PIP4K2A, PISD, PKD1, PKD1L1, PLA2G12A, PLA2G3, PLA2G4A, PLCG1, PLK1, PLN, PLXNB2, PLXND1, PML, POGLUT2, POTEF, POU2F1, PPARG, PPIA, PPP1R9B, PPP2R5E, PPP3CB, PRCP, PRDM1, PRDM2, PRKAB2, PRKAR2B, PRKCB, PRKCI, PRKN, PRKRA, PRRT1, PSMB8, PSMD9, PTCH1, PTPN22, PTPN6, PTPRM, PTPRS, PTTG1, PUS7, PXN, PYDC2, PYHIN1, QDPR, RAB2B, RAB33A, RAB37, RAB3A, RAC1, RAG2, RARA, RBM10, RBM22, RBM38, RBP4, REEP5, RELN, RETREG1, REXO2, RFTN1, RGCC, RGS2, RHNO1, RILP, RIOK2, RND2, ROCK2, RORA, RPA2, RPE65, RPL13A, RPL27A, RPL6, RPL7A, RPS6KA6, RTN4R, RUBCN, RUNX2, RUSC1, S100A7, S100A8, S1PR1, S1PR2, SAA1, SAP30, SASH3, SCAP, SEC16B, SENP7, SEPSECS, SEPTIN3, SERPIND1, SERPINI1, SFRP2, SHISA6, SHISA9, SHQ1, SHROOM4, SIK1, SIRT1, SKIL, SLAMF1, SLC10A6, SLC12A4, SLC16A1, SLC16A3, SLC25A1, SLC25A23, SLC29A4, SLC2A9, SLC30A8, SLC5A6, SLC5A7, SLC7A1, SLC7A11, SLC7A8, SLC9A9, SLCO3A1, SLN, SLX4, SMAD1, SMAD4, SMAP1, SMARCE1, SMPD1, SMPD3, SMYD1, SNAI1, SNAP23, SNIP1, SNX5, SOBP, SOX10, SPDYE10, SPG11, SPHK1, SPHK2, SPI1, SPIN3, SPINT1, SPRY4, SPTA1, SRSF2, STIM1, STK11, STX4, STYX, SULF2, SUPT6H, SUPV3L1, SYN1, SYNE3, SYT7, TAF1, TAF10, TAOK3, TAS2R41, TBC1D9B, TCAP, TESK1, TGFB2, THBS1, THOC7, TIMM8A, TJP1, TLR2, TMCO1, TMED5, TMEM106B, TMEM59, TMEM59L, TMEM79, TMEM9, TNF, TNFAIP6, TNNC2, TOP6BL, TPM3, TRAF3, TRIM27, TRIM39, TRIP10, TRPC1, TRPM1, TRPM8, TRUB2, TTBK1, TTC21B, TTC7A, TUBA1B, TUBB2A, TYROBP, UBASH3B, UBE2S, UBE2W, UGP2, UGT2B7, ULK3, UMODL1, USP17L1, USP17L17, USP30, VAMP8, VPS16, VRK3, WASF1, WDR1, WDR35, WLS, WNT9B, XRCC6, YTHDF1, YWHAZ, YY1, ZBTB38, ZDHHC18, ZDHHC21, ZFYVE1, ZNF580, ZNF679, ZNF703, ZNRF1, ZNRF3

Column: mmc5.xlsx-h_all_v2022_1_Hs_symbols-Unnamed_278
Genes (708): AACS, ABCC10, ABCC6, ABCD2, ABCE1, ABCF1, ABI2, ACACA, ACER2, ACTR10, ACVRL1, ADAM10, ADAM9, ADGRB1, ADIPOQ, ADRA2C, ADRB1, AGO2, AGTR2, AICDA, AKR1C1, AKR1C2, ALK, ANAPC15, ANAPC2, ANGPT1, ANGPT4, ANK3, ANO3, ANXA10, ANXA3, AP3B1, APEX1, APOA4, APTX, ARHGAP35, ARMC12, ARRB2, ASAP1, ASH1L, ASIP, ATF6, ATG16L1, ATG4D, ATL1, ATM, ATP1A2, ATP1B4, ATP2A1, ATP2B4, ATP6V1B2, AURKAIP1, AVP, AXIN2, AZU1, BAG4, BAK1, BAMBI, BARX1, BAX, BBS4, BCOR, BHLHA15, BIN3, BLK, BMP15, BMP2, BMP4, BMPR2, BPIFB2, BRCC3, BSG, BST2, BTK, BTRC, BZW2, C3, C4B, C5AR2, CABP4, CACNA1B, CACNA1G, CAMK4, CAMLG, CAPZB, CARD9, CASK, CASQ2, CC2D2A, CCDC88A, CCKAR, CCL11, CCL16, CCL20, CCL25, CCN3, CCNDBP1, CCNI2, CCNY, CCR2, CD2, CD47, CDC14C, CDC20, CDC25A, CDC42, CDC42BPA, CDC50B, CDC6, CDH20, CDKL2, CEACAM1, CELA2A, CEP170B, CFAP107, CFP, CGN, CHD9, CHMP3, CHMP4C, CLDN18, CLEC4F, CLEC6A, CLK4, CLSTN1, CLSTN3, CNFN, CNTNAP1, COLEC12, COLGALT1, CRIM1, CTSA, CUL3, CUL5, CYP11B2, CYP27C1, CYSLTR2, DAPK1, DBNL, DCHS1, DCPS, DCTN3, DDX1, DDX3X, DDX60, DEFA5, DEFB103A, DEPDC1B, DFFA, DGUOK, DHX36, DIAPH3, DIO2, DIP2A, DLL1, DNAAF19, DNAH1, DNAI1, DNAJA1, DOLPP1, DPYSL2, DR1, DRAXIN, DRD1, DRD5, DUSP2, DYNC1LI2, DYNC2I1, DYNLT1, DYNLT3, DYRK3, E2F1, E2F4, E2F6, EDN1, EDN3, EEF1A1, EFHD2, EFNB2, EGFR, EGLN1, EGR4, EIF2AK1, EIF2AK2, EIF3D, EIF4E, EIF6, ELK3, EML3, ENDOV, ENSA, EPB41L4B, EPDR1, EPHB1, EPHB2, EPO, EPOR, ERBB4, ERRFI1, EVI2B, EXOSC10, EXOSC7, EXT1, EZH2, FADS1, FAM13B, FAM170B, FAP, FBXO25, FBXO4, FBXW7, FCGR1A, FERMT1, FGF1, FGF2, FGFR2, FKBP1B, FLCN, FLII, FLNA, FLOT2, FMO1, FN1, FOXP1, FRK, FRMD7, FSCN2, FUT1, FUT3, FUZ, FXN, FXYD4, FYN, FZD9, G6PD, GALNT17, GAS6, GATA4, GATAD2A, GCKR, GEMIN7, GHR, GIMAP8, GLDC, GLI3, GLRA1, GLUL, GNAI1, GNAT1, GOSR2, GP5, GPER1, GPR132, GPR183, GPR31, GPX5, GRB2, GRIA1, GRIK4, GRM3, GRM7, GSK3B, GTF2H3, H2AC8, H2BC8, H3C1, H3C11, H3C15, HBEGF, HDGFL2, HES3, HES5, HEY2, HLA-DPA1, HLA-DRB1, HMGB2, HMOX1, HNF1A, HNRNPA2B1, HPCA, HPSE2, HR, HRAS, HSF1, HSPA1A, HSPA5, HSPB1, HTR2A, HTR2B, HYAL2, HYAL3, ID1, IFI35, IFITM1, IFNG, IFRD1, IFT172, IFT54, IGF1R, IL15, IL17RA, IL36B, IMMP2L, IMPACT, INS, IRGC, IRS2, IRS4, ITCH, ITGA5, ITPRIP, JAM3, JCAD, JMJD6, KAT2B, KAZN, KCNA4, KCNB1, KCNIP2, KCNIP4, KCNJ3, KCNK1, KCNK10, KCNK15, KDM4C, KDM6B, KIT, KLC1, KLF15, KLHL42, KMT2A, KRAS, LAMA2, LAMA3, LAMB1, LARP1, LARP4B, LATS2, LCE2A, LCN2, LCP2, LCT, LDOC1, LEF1, LIG3, LMNB2, LPA, LPAR1, LPXN, LRFN2, LRP5, LRRN3, LSR, LTBP1, LYN, M6PR, MACIR, MAG, MAN1A1, MAP2K1, MAP2K6, MAPK3, MAPK7, MAPKAP1, MAPT, MAT2B, MC4R, MCAM, MCRS1, MCTP1, MECP2, MED13, MEF2C, MEIOSIN, METTL14, METTL25B, METTL2B, MGAM, MIF, MKRN1, MON1A, MPV17, MPV17L2, MPZL3, MRM3, MRPS33, MRS2, MS4A6A, MSN, MT1X, MTMR1, MTMR14, MTRF1L, MTSS2, MYCBP2, MYH15, MYLK4, MYO7A, MYO7B, NAA50, NACA2, NCF1, NCK1, NCKAP5, NDEL1, NDST2, NDUFA6, NDUFAB1, NDUFS5, NECTIN1, NF1, NFE2L2, NHERF2, NKD2, NOD2, NOS1, NOTCH1, NR2E1, NRP1, NSG1, NUDT1, NUP88, OAS3, ONECUT2, OPA1, OR10H4, OR14I1, OR2L5, OR51D1, OR52I1, OR52N2, OR5AK2, OR6C70, OR6T1, OR7A17, OR8H1, ORMDL1, ORMDL2, P2RX2, P2RX4, P4HB, PA2G4, PAF1, PAFAH1B1, PAGR1, PAK1, PARVG, PAWR, PBXIP1, PCSK6, PDE2A, PDGFRB, PELO, PGLYRP1, PHF10, PHF20, PIGN, PIK3C2A, PIK3CB, PIP5K1C, PIWIL4, PKD1, PKD2, PKMYT1, PLA2G15, PLA2G5, PLCG1, PLEC, PLK5, PLXNA3, PLXNB3, PMS1, PNPT1, POFUT4, POLB, POU3F1, PPFIA3, PPP1R11, PPP1R16B, PRDX1, PRELID1, PRKAG2, PRKCD, PRKCZ, PRKD1, PRKD2, PRKRA, PROM2, PRXL2A, PSEN1, PSMA2, PSMA8, PSMB9, PSMD12, PSMD2, PSRC1, PTEN, PTGDS, PTK2B, PTPN11, PTPN22, PTPRC, PTPRN, PUM1, PZP, RAB11FIP1, RAB18, RAB22A, RAB3B, RAB3D, RABGAP1, RAD18, RAD54B, RAET1L, RANGRF, RARB, RBBP5, RBP4, RBPMS2, RC3H2, RCN1, REEP1, REEP3, REG3A, RELN, RFX6, RGN, RGP1, RHOA, RIMKLB, RIPOR1, RNASEL, RNASET2, RNF112, RNF149, RNF169, RNF20, RNF40, RPL10, RPL26, RPL8, RPS12, RPS29, RPS6KB1, RYR1, S100A10, S100A7A, S100A9, SASH1, SCGB3A1, SECISBP2, SERP1, SERPINA5, SERPINB13, SERPINB3, SESN2, SF3B1, SFRP1, SFXN3, SGTA, SH3BP1, SHLD1, SIAH1, SIK1, SIRT1, SIRT7, SIX1, SLAMF1, SLC10A5, SLC11A1, SLC13A3, SLC23A2, SLC25A16, SLC2A1, SLC6A5, SLC9A1, SLCO1B3, SLCO2A1, SLITRK5, SLPI, SMAD3, SMAD7, SMARCA5, SMG5, SMPD2, SNAI1, SNAP25, SNAP91, SNX31, SOCS6, SOD1, SOS1, SOX15, SP100, SPAG8, SPIRE2, SPP2, SPTAN1, SREBF1, SRGAP2, SRSF3, ST7L, ST8SIA4, STAT5B, STING1, STKLD1, STOML2, STX4, SUFU, SUMO1, SUPT20H, SYN2, SYS1, SYT8, SYTL1, SYTL2, TAAR9, TAF9, TAP1, TAS2R43, TBC1D10C, TBC1D3B, TBX1, TBX4, TCEAL7, TCF23, TCP1, TELO2, TERF1, TF, TGFB2, TGFBR1, THAP5, THAP9, THNSL2, THOC2, TIAM1, TIPARP, TKFC, TLE5, TLE6, TLR2, TLX2, TMED7, TMEFF2, TMEM176A, TMEM97, TMEM98, TMOD1, TMTC2, TNFRSF11A, TNFRSF1B, TNIK, TNNC1, TOX3, TP53, TP53RK, TP63, TPK1, TRAF5, TRAPPC2, TRAPPC9, TRAT1, TRIO, TRPA1, TRPC3, TRPC7, TRPV3, TSLP, TSPO, TTLL1, TUFM, TULP1, TWSG1, UBA52, UBAP1, UBE2H, UBE2N, UBE2Q1, UBN1, UGDH, UGT2B10, UQCRB, USO1, USP17L21, USP47, USP50, UTP14C, VAMP8, VDR, VPS36, WAC, WAPL, WNT16, WNT3A, WRAP73, WT1, ZBED3, ZC3H12A, ZDHHC21, ZNF335, ZNF343, ZNF467, ZNF655, ZNF827, ZNRF2, ZNRF4, ZP3

Column: mmc5.xlsx-h_all_v2022_1_Hs_symbols-Unnamed_279
Genes (689): ABCA1, ABCC8, ABHD17C, ABHD6, ABRACL, ACACB, ACADM, ACER2, ACOT11, ACSL1, ADAM17, ADAP2, ADGRB1, ADRA2B, AFG2A, AGAP5, AGO2, AGT, AIDA, AIMP1, AIP, AKR1C2, AKT1, AKT2, AKT3, ALG2, ALOX15, ALPK3, AMBN, AMOTL2, ANAPC4, ANXA1, ANXA11, ANXA4, AP1B1, APC, APLNR, APLP1, APOBEC3G, APOC1, APOE, APP, APPL2, ARB2A, ARFIP2, ARHGAP35, ARID2, ARL6IP1, ARNT, ASS1, ATOH7, ATP13A2, ATP1A3, ATP2A3, ATP6V0C, ATP7A, ATXN10, ATXN7, B9D1, BAALC, BARD1, BBS10, BBS7, BCAP29, BCDIN3D, BCL2, BDNF, BECN1, BGLAP, BHLHA15, BHMT2, BIRC3, BLK, BLOC1S2, BLZF1, BMP4, BMP6, BORCS6, BRD4, BRIP1, BRMS1, C4BPA, C9orf72, CACNA1C, CACNA1I, CALR, CAMK2B, CAMTA1, CAPG, CAPRIN1, CAPRIN2, CARD11, CARD9, CASP5, CATSPER3, CAV1, CBFB, CCDC88B, CCL17, CCL21, CCL24, CCN1, CCR10, CCT8L2, CD19, CD3D, CD63, CDC25B, CDC26, CDK5R1, CDKL3, CEACAM1, CEP131, CHD7, CHRNA6, CHTF18, CLASP1, CLCA4, CLEC4A, CLEC7A, CLIC5, CLIC6, CNOT7, CNOT9, CNTLN, COASY, COMMD9, CRADD, CSRP3, CTNNB1, CTTNBP2, CUBN, CUX1, CXCR4, CYBA, CYP11B1, CYP2E1, DAB2IP, DAPK3, DBNL, DCTN1, DDIT4, DEFA6, DEFB105A, DERL2, DFFB, DGAT1, DHFR, DHX36, DHX9, DIO3, DISC1, DLG2, DNAH1, DNER, DNM2, DOK7, DPYSL3, DR1, DRD1, DRD2, DUSP1, DUSP29, DUSP3, DYNAP, E2F1, E2F5, E2F6, ECHDC2, EDN1, EDN3, EDNRA, EEF1A2, EEF2K, EFNB3, EGR1, EIF2AK1, EIF3F, EIF4G1, EIF5A2, EIF6, ELK4, ELL3, ELOB, ELP5, EMC9, EPHB2, EPPIN, ERGIC1, ETV4, EXOSC7, EXT2, F2RL1, FAAH2, FADS3, FAF2, FAM209B, FANCM, FBXO24, FBXO30, FER, FGF2, FGF23, FGF9, FITM1, FKBP1B, FLNA, FLNB, FMO2, FOXN1, FRMPD3, FRZB, FUT4, FYRD1, FZD1, FZD2, FZD4, GABARAPL1, GAL3ST3, GALR2, GART, GAS6, GATA1, GATA6, GCM1, GDF15, GDF3, GEMIN4, GEMIN6, GHRH, GJB4, GK, GLI3, GNAI2, GNAT2, GNB1, GNPTG, GOLGA8N, GORASP2, GP9, GPR137B, GPR143, GPX1, GPX7, GRB7, GREM1, GRIA2, GRIK5, GRIN1, GRIP2, GRK5, GRP, GSN, GTF2H4, H2AC7, H2BC6, H2BC9, H3C4, H4C11, HACD3, HCN2, HDAC3, HECW1, HIPK1, HLA-A, HLA-DPB1, HLA-DRB3, HMGCL, HMOX1, HNF1B, HOXA2, HRG, HSP90B1, HSPA1B, HSPG2, HTR2B, HTR2C, HTR3C, HTR3E, IFNA1, IFNA14, IFNL1, IFT80, IKBKG, IL17A, IL21R, IL36A, INO80, IRF1, IRGM, IRX3, IST1, ITGAV, ITGB3, JADE1, JPH4, KANK1, KANK3, KARS1, KBTBD6, KCMF1, KCNA1, KCNB1, KCNC1, KCNJ4, KCNK2, KEL, KIF14, KIF26B, KIF2B, KLHL22, KLRC1, KMT5C, KRAS, KYAT1, LAMA3, LAMA4, LAMB2, LAMB3, LBR, LCE2C, LDHA, LEMD2, LEP, LETMD1, LFNG, LIG4, LPGAT1, LRIG2, LRRC32, LRRC4B, LTA4H, LTBP2, LYAR, MAN2A2, MAP1B, MAP2K1, MAP2K2, MAP3K10, MAP3K5, MAPK13, MATN1, MAVS, MBD3, MCF2L, MCIDAS, MCM9, MDK, MED31, MEF2D, METTL16, MICAL3, MIS18A, MKRN2, MKS1, MLLT3, MPHOSPH8, MPV17, MRPL23, MRPS18B, MSX1, MT2A, MTF2, MVP, MYD88, MYH9, MYO5C, MYO9A, NABP2, NANOS1, NAT10, NCAM1, NDNF, NDUFA7, NDUFB1, NDUFS6, NEB, NEDD4, NETO1, NF2, NFKBIA, NFYB, NHERF1, NHERF4, NIN, NKX3-1, NLGN4X, NME5, NNMT, NOG, NOL3, NOS2, NOVA1, NPPC, NR1H2, NR2F6, NRBP2, NSL1, NSMCE2, NUDT15, NUMB, NUP62, OAZ3, ODAD1, OFD1, OGT, OR2T2, OR4N2, OR51B6, OR51D1, OR52E6, OR5B2, OR5L2, OR5T2, OR6Y1, OR8K3, ORM1, ORMDL3, OXA1L, P2RX5, PAFAH1B1, PAK2, PAK3, PALB2, PALS2, PCIF1, PDE12, PDE4A, PDE4DIP, PDE6G, PDGFB, PDPK1, PER2, PHC1, PHIP, PIK3CA, PIK3R3, PINK1, PIP5K1C, PIWIL4, PKD2, PKN1, PLA2G2F, PLA2G3, PLAUR, PLCG2, PLEKHG5, PNPT1, POLR3B, POU3F2, PPARA, PPIA, PPM1J, PPP1CB, PPP3CB, PPWD1, PRAMEF12, PRDM12, PRDX2, PREPL, PRG2, PRKAA1, PRKCA, PRKCZ, PRMT8, PRPS2, PSEN1, PSEN2, PSMA6, PSMA8, PSMB10, PTGS2, PTMA, PTN, PTPN11, PTPRN2, PTPRS, PUM2, PURB, QARS1, RAB29, RAB34, RAB3IL1, RAB8A, RABGAP1, RAD21, RALGAPA1, RANGRF, RASGEF1A, RASGRF1, RASL10B, RASSF6, RB1, RBFOX1, RBM20, RBM4B, RDH5, RECK, RECQL5, RHOB, RHOG, RIOX2, RNF114, RNF121, RNF175, RNF220, ROCK1, ROCK2, RPGRIP1L, RPL11, RPL23, RPL9, RPS6KA2, RPSA, RTN4, RTN4R, RUNX1, RUNX2, RYBP, SAMSN1, SAXO2, SCAP, SCGB2A1, SCIN, SCNN1A, SEMA4C, SEMA5A, SEMA6D, SERGEF, SERPINI2, SFRP1, SFRP2, SGF29, SGK3, SGSH, SH3BP4, SH3GLB1, SH3TC2, SHISA5, SHPK, SIAH2, SIK3, SIPA1L3, SIRT2, SLAMF8, SLC16A11, SLC16A7, SLC17A3, SLC18A2, SLC1A7, SLC23A1, SLC25A21, SLC26A6, SLC30A8, SLC35A3, SLC39A14, SLC39A5, SLC6A2, SLC9A3, SLCO1A2, SMAD2, SMAD3, SMAD4, SMAD5, SMARCA5, SMARCAL1, SMO, SNAP25, SNCA, SNRNP200, SNX3, SNX9, SORCS2, SORL1, SOS1, SP3, SPG11, SPIRE2, SPN, SPOCK1, SPP1, SPTB, SPTSSB, SRSF4, SSB, SSU72, ST7, STAC2, STAR, STARD13, STAT5B, STAT6, STK39, STOX1, STYXL1, SUCLG2, SUCNR1, SULF1, SWAP70, SYCP2L, SYK, SYNPO2, SYP, SYT7, TAB2, TAC3, TAS2R31, TBC1D3C, TBC1D4, TBP, TBX6, TCF7L2, TCIM, TERF2IP, TERT, TET1, TGFB1, TGFBR3, TIMM10B, TLR1, TLR7, TMED7, TMEM106B, TMEM161A, TMF1, TMSB4X, TNF, TNFAIP1, TNFRSF9, TNFSF11, TNFSF14, TNFSF18, TNKS, TNNI1, TOP1, TOR1A, TP53BP1, TRAF6, TREM2, TRERF1, TRIM35, TRIM5, TRNT1, TRPC4, TTK, TUBB2A, TUBB2B, TWIST1, TXN2, TYRO3, UBE2D1, UBE2U, UBE2V2, UBR4, UGDH, UGT2B15, UQCRC1, USP17L20, USP9X, UTP6, UTRN, VAV1, VAV3, VILL, VIT, VPS11, VPS35, VPS41, VTN, WASHC5, WIPI1, XCL1, XIAP, YIF1B, YKT6, YTHDF3, ZBTB1, ZBTB20, ZBTB7A, ZBTB7B, ZCCHC2, ZCCHC8, ZEB1, ZFAND1, ZIC3, ZNF596, ZNF639, ZNF778, ZSCAN23
